Paper: PMC3519707
Gene lists read by software from the paper's tables and supplementary files (Rummagene). Names were converted to human gene symbols, whatever the organism studied; row order is not kept.

Column: pone.0051547.pdf-1-Program; pone.0051547.pdf-1-Unnamed_3; pone.0051547.pdf-1-Unnamed_6; pone.0051547.pdf-1-Unnamed_9; pone.0051547.pdf-2-Program; and 3 more
Genes (8): ACTB, B2M, GADD45A, GAPDH, HPRT1, PES1, PSMC4, YWHAZ
